Paper: PMC5653467
Source: Rummagene, which extracts columns of genes from supplementary tables. Genes are given as human symbols even where the study used another organism, and not in the table's order.

Column: v1.xml-Table_1-Gene
Genes (7): ATP13A2, DNAJC6, FBXO7, PARK7, PINK1, PLA2G6, SYNJ1
